Paper: PMC10752494
Gene lists read by software from the paper's tables and supplementary files (Rummagene). Names were converted to human gene symbols, whatever the organism studied; row order is not kept.

Column: v1.xml-Table_1-Peptide
Genes (10): CRY1 PER1 VIP GRP AVP PER2 CLOCK BMAL1 CCK NMS
